Paper: PMC12174096
Gene lists read by software from the paper's tables and supplementary files (Rummagene). Names were converted to human gene symbols, whatever the organism studied; row order is not kept.

Column: fimmu-16-1596344.nxml-Table_1-F-box_proteins
Genes (7): FBXL2 FBXO11 FBXO3 FBXO32 FBXO38 FBXO7 FBXW7
